Paper: PMC7494921
Gene lists read by software from the paper's tables and supplementary files (Rummagene). Names were converted to human gene symbols, whatever the organism studied; row order is not kept.

Column: 41598_2020_71997_MOESM1_ESM.docx-2-Unnamed_0
Caption: oncogenic signatures of the 72 genes reported by MSigDB (Fig. 3, see also Table **S1**)  Supplementary Information 1
Genes (23): ATP1B1, TMBIM6, ITM2B, GATM, ATP5F1B, ATP1A1, CYFIP2, HSPA8, AQP1, PCK1, PLIN2, ALDOB, PLVAP, ATP5F1A, APP, VEGFA, VWF, HLA-DRA, PODXL, NDRG1, CCND1, AIF1L, CDH16
